Paper: PMC9830630
Gene lists read by software from the paper's tables and supplementary files (Rummagene). Names were converted to human gene symbols, whatever the organism studied; row order is not kept.

Column: v1.xml-Table_1-Target_gene
Genes (6): ACAN, COL10A1, COL1A1, COL2A1, SOX9, TBP
